Paper: PMC12234659
Gene lists read by software from the paper's tables and supplementary files (Rummagene). Names were converted to human gene symbols, whatever the organism studied; row order is not kept.

Column: 41598_2025_Article_10271.nxml-Table_2-Target
Genes (22): AKT1, BCL2, BCL2L1, CASP3, CCND1, CDK4, ICAM1, IFNG, IL10, IL4, IL6, MAPK1, MCL1, MDM2, MET, NFKB1, PCNA, PIK3CG, RB1, TNF, TP53, VEGFA

Column: 41598_2025_Article_10271.nxml-Table_2-Target_1
Genes (22): BIRC5, CASP8, CASP9, CD40LG, CDKN1A, DPP4, EGFR, GSTP1, HMOX1, IL2, JUN, LPL, MMP2, MMP9, NFKB2, NFKBIA, PPARG, PTGS1, PTGS2, SLC2A4, TGFB1, XIAP

Column: 41598_2025_Article_10271.nxml-Table_2-Target_2
Genes (21): ADRA1A, BAX, CASP7, CCNB1, ERBB2, INSR, KCNH2, MAP2, MMP1, PGR, PON1, PRKACA, PRKCA, RELA, SLC6A4, SLCO1B3, TOP1, TOP2A, TRPV1, XDH, YWHAE
